Paper: PMC11000229
Source: Rummagene, which extracts columns of genes from supplementary tables. Genes are given as human symbols even where the study used another organism, and not in the table's order.

Column: 1672-9145-2023-55-11-1758.nxml--FRG
Genes (11): SOCS1 PRNP PGD MUC1 LPCAT3 G6PD ACSL3 SLC39A8 HILPDA CBS ATG7

Column: Table_S1.pdf-0-ABCC1; Table_S1.pdf-0-ENSG00000103222
Genes (48): ANO6 CDKN1A CBS CFTR ACSL6 FTH1 CYBB ELAVL1 ATG5 FADS2 CD44 GCLC AKR1C3 BECN1 ATF4 EPAS1 ALOX12 FTL CRYAB CISD1 ACSL4 AKR1C2 ACACA AURKA ACSL1 GCLM CDKN2A CHAC1 ATP5MC3 DPP4 G6PD ALOX15B CS FDFT1 BAP1 ACSL5 CP ATG7 FANCD2 ALOX15 ACSF2 ACSL3 AKR1C1 ACO1 EMC2 FH GLS2 G3BP1

Column: Table_S1.pdf-1-HMGB1; Table_S1.pdf-1-ENSG00000189403
Genes (41): MT1G PTGS2 LPCAT3 MDM2 HSPB1 MAP1LC3B HMGCR NQO1 KEAP1 LOX MIF MAP1LC3A PEBP1 SLC11A2 HMOX1 SAT1 ITGA6 MAPK1 LAMP2 HSPA5 MAP1LC3C HSBP1 PRKAA1 MUC1 PRKAA2 NCOA4 SLC39A14 NFE2L2 PGD PCBP2 RPL8 MYC SAT2 NFS1 PHKG2 IREB2 PCBP1 SLC1A5 OTUB1 PRNP RB1
